Source: Rummagene, which extracts columns of genes from supplementary tables. Genes are given as human symbols even where the study used another organism, and not in the table's order.

Genes (11): DLL1 DLL3 DLL4 HES1 HEY1 JAG1 JAG2 NOTCH1 NOTCH2 NOTCH3 NOTCH4
Column: cancers-13-03089.nxml--Target_Genes; cancers-13-03089.nxml--Unnamed_0
Caption: BCa and have also described the Notch pathway’s binary action, either oncogenic or suppressive (**Table 6**)  The dual role of Notch receptors and ligands in BCaNOTCH1Oncogene (↑)NOTCH2NOTCH3Oncogene*(↑)NOTCH4OncogeneJAG1JAG2DLL1DLL3Oncogene * (↑)DLL4

Genes (7): DLL4 HES1 HEY1 JAG1 JAG2 NOTCH2 NOTCH3
Column: cancers-13-03089.nxml--Multivariate_Test

Genes (9): DLL1 DLL3 DLL4 JAG1 JAG2 NOTCH1 NOTCH2 NOTCH3 NOTCH4
Column: cancers-13-03089.nxml--Name

Paper: PMC8235546
